Paper: PMC9164584
Gene lists read by software from the paper's tables and supplementary files (Rummagene). Names were converted to human gene symbols, whatever the organism studied; row order is not kept.

Column: 13059_2022_2691_MOESM4_ESM.xls-covid19_v2g_updated_july2021_gw-gene_name
Caption: with the most recent COVID-19 disease risk GWAS [25] (Fig. 2A and B, Table **S3**)  Additional file 4: Table S3 – COVID-19 variant-to-gene mapping (V2G) using Capture C and ATAC-seq
Genes (14): DLX3, DNAJC28, DPP9, FEM1A, GART, IFNAR1, IFNAR2, IL10RB, OAS1, OAS2, OAS3, PAXBP1, SON, TIPE1

Column: 13059_2022_2691_MOESM6_ESM.xls-motifBreak_v2g_tfmap_july2021_u-target_gene_name
Caption: to 14 of the 16 genes identified in this study (Fig. 4 and Table **S5**)  Additional file 6: Table S5 – Modeling COVID-19-associated SNP effects on TF
Genes (13): DNAJC28, DPP9, FEM1A, GART, IFNAR1, IFNAR2, IL10RB, OAS1, OAS2, OAS3, PAXBP1, SON, TIPE1

Column: 13059_2022_2691_MOESM6_ESM.xls-motifBreak_v2g_tfmap_july2021_u-tf_name
Caption: to 14 of the 16 genes identified in this study (Fig. 4 and Table **S5**)  Additional file 6: Table S5 – Modeling COVID-19-associated SNP effects on TF
Genes (22): ASCL2, BHLHA15, EGR1, EGR2, EGR3, NEUROD2, NRF1, OLIG2, REST, RFX1, RFX2, RFX5, STAT3, TCF12, TCF3, TCF4, TFAP4, TFCP2, THAP1, ZEB1, ZFX, ZNF410
